Paper: PMC10065019
Source: Rummagene, which extracts columns of genes from supplementary tables. Genes are given as human symbols even where the study used another organism, and not in the table's order.

Column: v1.xml-Table_2-NAD-dependentSirtuins
Genes (9): FOXO1 NFKB1 PTEN SIRT1 SIRT2 SIRT3 SIRT5 SIRT6 SIRT7
